Paper: PMC12085871
Gene lists read by software from the paper's tables and supplementary files (Rummagene). Names were converted to human gene symbols, whatever the organism studied; row order is not kept.

Column: v1.xml-Table_1-Unnamed_1
Genes (14): AARSD1, ADGRB2, AGL, ALDH3B1, ARHGEF6, CES1, CLYBL, HPCA, OPLAH, SYN3, SYNM, TMT1A, TTR, ZC3H15

Column: v1.xml-Table_2-Gene_name
Genes (37): CACNG2, CFH, CHD4, CLVS1, CPSF7, DPY30, ERMP1, F13A1, FGFR1OP2, FXN, GSTA2, HSPB6, KCNIP2, KCNJ10, LTN1, MESD, MFSD6, MRPS18B, NSMF, PDS5B, PPP2R5B, PTDSS1, RGS10, RGS6, RHOT2, RPAP1, RWDD1, SESTD1, SHROOM2, SLC27A4, SLC38A3, SNX30, SPECC1L, STRADA, UFL1, XKR4, ZNF638

Column: v1.xml-Table_3-Gene_name
Genes (27): ADHFE1, BZW1, CCDC47, CLYBL, CNN2, COQ3, FTL, GAB1, GGACT, MMAA, MRPL14, MTMR7, NHP2, NRP2, PKLR, POLR2B, RBKS, RMND5A, RNF141, SKIC2, SNAP23, SNRPE, STARD10, TEX2, TIMP3, VARS2, ZC3H15

Column: v1.xml-Table_6-Gene_name
Genes (6): APOA1, CA1, MPZ, PMP2, PRX, TTR

Column: v1.xml-Table_7-Gene_name
Genes (6): ACTA2, CNN1, MAGI3, MFGE8, MOXD1, SCN4B
